Paper: PMC3466557 (part 3 of 7)
Gene lists read by software from the paper's tables and supplementary files (Rummagene). Names were converted to human gene symbols, whatever the organism studied; row order is not kept.

Column: cc-11-3472-s04.xls-C2-CER_-_CdCl2_24h-Unnamed_2
Genes (875): A1BG, ABCB10, ABHD5, ABL2, ABTB2, ACBD3, ACOT2, ACOX2, ACSS1, ACTL6A, ADAR, ADGRG6, AEBP2, AFTPH, AHR, AJUBA, AKAP1, AKAP17A, AKIP1, AKR1B10, AKR1C1, AKR1C3, ALDH3A2, ALDH7A1, ALYREF, AMD1, ANAPC1, ANGPTL4, ANKS6, ANLN, ANP32E, ANTKMT, ANXA13, ANXA4, ANXA5, AP1M2, AP2B1, APOL2, AQR, ARF1, ARF3, ARG2, ARHGAP1, ARHGAP11A, ARIH2, ARL6IP1, ARL6IP4, ARPC5L, ARV1, ASB13, ASGR1, ASNS, ASRGL1, ATAD2, ATAD3A, ATF3, ATG12, ATG5, ATIC, ATP1B1, ATP5MC1, ATP5MC2, ATP5MC3, ATP6V1G1, ATR, AURKA, B9D1, BAG1, BANP, BARD1, BASP1, BCL3, BCLAF1, BCS1L, BEX2, BIN1, BIRC2, BKGD, BLMH, BLTP2, BOLA3, BOP1, BRAT1, BRCC3, BRD8, BRI3, BRI3BP, BRMS1, C19orf33, C1S, C8orf33, CALM1, CALM2, CALM3, CALR, CAT, CAV1, CBX1, CCDC34, CCDC85B, CCDC88A, CCL2, CCNA2, CCNB1, CCNB1IP1, CCNB2, CCND3, CD44, CDC20, CDC23, CDC45, CDCA3, CDCA7, CDCA7L, CDCA8, CDH15, CDK2AP1, CDKN1C, CDKN2C, CDR2, CDRT4, CEBPD, CEBPG, CEMIP2, CENPA, CENPE, CENPF, CENPW, CERS6, CGREF1, CHAF1A, CHAF1B, CHD1L, CHEK1, CHGB, CHMP1B, CHSY1, CHTF18, CHTOP, CKAP5, CKLF, CKS1B, CLCN6, CLIC4, CLK1, CMC2, CNP, COA3, COASY, COG2, COG3, COG8, COPS3, COPS6, COX11, COX16, CPAP, CPEB4, CPS1, CPSF3, CPSF6, CPT1C, CRELD2, CREM, CRTC2, CSE1L, CSNK1A1, CTBP1, CTNNA1, CTNNB1, CTSL, CUL1, CXCL1, CXXC5, CYC1, CYREN, CYTH1, DAD1, DAP, DBF4, DCLRE1A, DCTN4, DCTPP1, DDB2, DDC, DDIT3, DDX1, DDX23, DDX28, DDX39A, DDX3X, DDX46, DECR2, DEDD2, DEXI, DHFR, DHRS2, DHRS4, DHX9, DKC1, DLGAP5, DMAC1, DNAJA3, DNAJB11, DNAJB2, DNAJB9, DNAJC3, DNAJC9, DNPH1, DPF2, DPH3, DPM1, DPP8, DRG1, DROSHA, DSCC1, DTL, DTYMK, DUSP1, DUSP5, DUT, DYNC1H1, DYNC1LI2, DYNC2I2, DYNLL1, DYNLT3, EAF1, ECI2, ECT2, EDN1, EED, EEIG1, EFHD2, EIF2AK3, EIF3B, EIF3H, EIF4EBP2, EIF5B, ELAC2, ELAVL1, ELL2, EMC2, EML4, EMP1, EMP2, ENDOD1, ENDOG, ENOSF1, ENTREP3, EOLA1, EPDR1, ERBB2, ERLIN1, ESYT2, EXO1, EXOSC8, EZH2, EZR, F12, FA2H, FADD, FADS2, FAM110A, FAM111A, FAM241B, FAM24B, FAM91A1, FAN1, FANCA, FANCC, FANCG, FANCI, FANCL, FARSB, FASTKD2, FBXO21, FERMT1, FERMT2, FGFR3, FHL2, FICD, FITM2, FLOT1, FN3KRP, FNTA, FNTB, FOS, FSAF1, FUS, GABARAPL1, GABRE, GATD3, GCC1, GCNA, GDI1, GEM, GEMIN4, GEMIN6, GEMIN7, GET4, GFPT1, GLRX5, GLS, GLT8D1, GMFB, GNG11, GNL3L, GOLGA4, GOT1, GP9, GPATCH4, GPBP1, GPRIN2, GPX2, GSS, GTF2H1, GTF2I, GTF3C2, H2AC18, H2AC7, H2AC8, H2AX, H2AZ1, H3-3A, H3-3B, HADH, HAT1, HDGF, HDHD5, HERC4, HERPUD1, HEXIM1, HGH1, HHEX, HHIPL2, HIBCH, HILPDA, HINFP, HINT2, HIRA, HK2, HLTF, HMBS, HMGB1, HMGB2, HMGB3, HMGN1, HMGN2, HMMR, HNRNPA1, HNRNPA3, HNRNPAB, HNRNPD, HNRNPH3, HNRNPR, HNRNPU, HOMER1, HOXA3, HSP90B1, HSPA5, HYAL2, IARS2, IBTK, IER2, IFRD1, IFRD2, IFT22, IFT25, IGF2BP1, IGFLR1, IL11, INSIG2, IQCE, ISOC1, ITCH, ITGB3BP, JAG1, JUN, KANK2, KAT2A, KCNK5, KDELR2, KIAA2013, KIF11, KIF18A, KIF20A, KIF22, KIF23, KIF2C, KIF4A, KIFC1, KLHL21, KLHL23, KNSTRN, KNTC1, KPNA2, LAMB3, LAMC2, LAMTOR2, LAMTOR3, LAPTM4B, LARP1, LAS1L, LBR, LIG1, LMAN1, LMNB1, LMNB2, LPP, LRATD1, LRP8, LRR1, LRRC8A, LSM14A, LTAP1, LTBR, LTV1, LUC7L3, LYSMD3, MAD2L1, MAFG, MAFK, MAGEA2, MAGEA6, MANF, MAP1LC3B, MAP3K2, MAPK6, MAPRE1, MARVELD1, MAT2A, MBD2, MBNL2, MCM10, MCM2, MCM4, MCMBP, MDH1, MED10, MED22, MEGF9, MELK, MEST, METRNL, MFN2, MICA, MICB, MIMS1, MKKS, MLEC, MND1, MNX1, MON1B, MORC4, MORF4L2, MORN2, MPLKIP, MRFAP1L1, MRPL12, MRPL15, MRPL16, MRPL19, MRPL35, MRPL36, MRPL38, MRPL39, MRPL41, MRPL46, MRPL57, MRPS11, MRPS12, MRPS25, MRPS26, MRPS34, MRTO4, MSH2, MSL3, MSRB2, MT1B, MT1E, MT1F, MT1G, MT1H, MT1X, MT2A, MTCP1, MTDH, MTHFD1, MTMR14, MTUS1, MYBL2, MYCBP, MYO1B, MYO5B, NAA38, NACC1, NAIF1, NASP, NAV2, NBR1, NCAPD3, NCAPG, NCAPH, NCLN, NCOA7, NDC80, NDRG1, NDUFA2, NDUFA5, NDUFA7, NDUFB10, NDUFC2, NECTIN2, NEK9, NET1, NETO2, NEU1, NFS1, NIF3L1, NINJ1, NMB, NME3, NMRAL1, NOC3L, NOP16, NOP56, NQO1, NR1H3, NR2F1, NR2F2, NR4A1, NSD2, NSMCE4A, NSUN2, NUCLEOLIN, NUDT1, NUDT5, NUF2, NUP205, NUP43, NUP85, NUP93, OCIAD2, OSER1, OSGEP, P4HA2, P4HB, PA2G4, PAICS, PAQR5, PAWR, PAXIP1, PBK, PCLAF, PCNA, PCOLCE2, PDE4B, PEA15, PFAS, PFDN2, PGM3, PHKA2, PIF1, PIGO, PIGY, PIK3C2B, PIMREG, PIP4P1, PIR, PITPNA, PKP3, PLAGL2, PLAU, PLEC, PLEK2, PLEKHB2, PLEKHJ1, PLK1, PLK2, PMVK, PNN, PNPLA8, POC1A, POLD1, POLD3, POLR2F, PON2, POP5, PPARG, PPP1R15A, PPP2R3C, PRKCZ, PRMT5, PRMT7, PROSER1, PRPF31, PRRC1, PRSS23, PSAP, PSMA1, PSMB10, PSMD1, PSME3IP1, PTCD1, PTCD3, PTGR1, PTMA, PTPRK, PTTG1, PUS1, PWP2, PXMP2, PYCR3, QDPR, RAB15, RAB22A, RAB3IP, RAB5A, RAB9A, RABIF, RABL6, RACGAP1, RAD21, RAD51, RAD54L, RANBP1, RASSF7, RBBP7, RBM14, RBM18, RCC2, RDH11, RECQL4, REEP5, RESF1, RFC2, RFC4, RFC5, RHBDL3, RHOF, RIOK3, RIT1, RMI1, RMI2, RNASEH2A, RNF103, RNF114, RNF128, RNF135, RNF26, RNF43, ROCK2, RPA1, RPL39L, RPS26, RPS27L, RRAGC, RRM1, RRM2, RRP1, RSL24D1, RTCA, RTCB, RTN4IP1, RUBCN, RXRA, RXYLT1, RYBP, S100P, SAC3D1, SACM1L, SARAF, SAT1, SAT2, SCYL1, SDC1, SDHA, SDSL, SEC14L4, SEC23B, SEC24A, SEC61B, SEC61G, SELENBP1, SELENOH, SELENOK, SELENOS, SEMA4C, SEPHS2, SERF1B, SERP1, SET, SETX, SFRP4, SFXN4, SHC1, SIGMAR1, SIVA1, SKA3, SKIC3, SKIC8, SLAMF7, SLBP, SLC25A25, SLC25A39, SLC27A5, SLC2A4RG, SLC33A2, SLC35G2, SLC38A1, SLC38A2, SLC44A1, SLU7, SMAD3, SMARCD1, SMARCD3, SMC1A, SMC4, SMO, SMPD4, SNAPC4, SNAPIN, SNRNP35, SNRNP70, SNRPD1, SNX3, SP100, SPA17, SPAG5, SPAG9, SPC24, SPC25, SPHK1, SPTSSA, SPTY2D1, SQSTM1, SRP54, SRP9, SRPK1, SRRT, SRSF1, SRSF10, SRSF2, SRSF9, SRXN1, SSBP4, SSR2, SSR3, SSR4, SSRP1, ST3GAL1, STARD7, STAT1, STK40, STMN1, STX1A, STX5, SUCO, SULF2, SUZ12, SWAP70, SYNCRIP, SYNM, SYVN1, TACO1, TAF12, TAMM41, TARDBP, TARS2, TAX1BP1, TBC1D14, TBC1D15, TBC1D7, TBC1D8, TBC1D9B, TCEAL3, TCEAL9, TCF3, TCF7, TDP1, TEDC1, TEDC2, TEFM, TES, TFAM, TFRC, TGOLN2, THAP8, THOP1, TIMELESS, TIMM10, TIMM21, TIMM50, TIMP2, TIPARP, TK1, TLE5, TMED10, TMEM107, TMEM109, TMEM129, TMEM177, TMEM237, TMEM37, TNFAIP2, TOMM40, TOMM5, TOP2A, TOP2B, TOR3A, TPR, TPST2, TPT1, TPX2, TRA2B, TRIB3, TRIM26, TRIM6, TRIM7, TRMT5, TSFM, TSN, TST, TUBB2A, TUBB4B, TUBB6, TUFT1, TVP23B, TYMS, UBA52, UBE2B, UBE2C, UBE2D3, UBE2E3, UBE2H, UBE2I, UBE2T, UCHL5, UMPS, UPP1, USP1, USP32, USP39, USP6, VAV1, VMP1, VOPP1, VPS18, VPS26C, VPS37B, VPS37C, VTI1B, WDHD1, WDR12, WDR54, XYLT2, YIPF5, YIPF6, YKT6, YTHDF1, ZC3HAV1L, ZFAND1, ZFAND2A, ZFAND2B, ZFAND6, ZNF143, ZNF165, ZNF394, ZNF395, ZNF438, ZNF622, ZNF629, ZNF646, ZNF707, ZWINT

Column: cc-11-3472-s04.xls-CDDP_-_C2-CER_-_CdCl2_12h-Unnamed_2
Genes (310): ABCC3, ABHD5, ABTB3, ADCY3, AGPAT3, AKAP17A, AKR1B10, AKR1C1, ALDH3A2, AMD1, AMIGO2, ANAPC1, ANP32E, ANXA11, ANXA4, AOPEP, ASPH, ATAD2, ATF3, ATG12, ATP1B1, ATP2A2, AURKA, B4GALT4, BAG1, BASP1, BCL3, BEX2, BIN1, BIRC5, BLMH, BRCA1, CAMK2N1, CAST, CAT, CCDC88A, CCNB1, CCNB2, CD24, CD99L2, CDC20, CDC45, CDCA3, CDCA7, CEBPD, CEMIP, CEMIP2, CENPA, CENPE, CENPF, CHAF1A, CIT, CNOT6, COA3, CPLX2, CPSF3, CRTC2, CSE1L, CTBP1, CTSL, CUL1, CXXC5, CYB5A, CYP24A1, CYREN, DCBLD1, DCBLD2, DCUN1D5, DDC, DDX46, DERA, DGCR2, DLGAP5, DNAJB2, DPF2, DPY19L1, DROSHA, DTL, E2F1, E2F2, EAF1, ECT2, EFHD2, ELAVL1, ELL2, EML4, EMP2, EPAS1, EPN2, ESYT2, EXOSC8, EXT2, EZH2, FADS2, FAM107B, FAM20B, FAM241B, FANCA, FANCI, FERMT1, FNTB, GADD45A, GADD45B, GAL3ST1, GALNT14, GALNT18, GDF15, GDI1, GINS2, GPRIN2, GRB14, GSR, GTF2I, H2AC18, H2BC15, H4C2, H4C3, H4C4, HAT1, HDGF, HGD, HHIPL2, HIRA, HMMR, HNRNPA2B1, HNRNPA3, HNRNPD, HNRNPH3, HNRNPR, HOMER1, HPGD, IARS2, ID1, IGF2BP1, IGFBP3, IMPA2, INHBB, INTS8, IQCE, ITGAV, ITGB1, JAG1, KCTD1, KIAA0232, KLHL21, KNSTRN, KNTC1, KRT18, LAMB3, LARP1, LAS1L, LBR, LGR4, LMNB1, LMNB2, LRRC20, LSM14A, MALL, MAPRE1, MAT2A, MBD2, MCM3, MCM5, MCM6, MCM7, MCMBP, METRNL, METTL21A, MICA, MICB, MLPH, MND1, MON1B, MORC4, MRPL12, MSH2, MSH6, MT1B, MT1E, MT1G, MT1X, MT2A, MTHFD1, MTHFS, NASP, NCAPD2, NCAPD3, NCAPH, NDC80, NECTIN2, NEU1, NFIA, NNMT, NR1H3, NRIP1, NRP1, NSMCE4A, NUCKS1, NUDCD1, NUF2, NUP85, NUP93, NUPR1, OSER1, PAICS, PAQR3, PBX1, PCM1, PCOLCE2, PCSK5, PDCD6, PEA15, PELO, PFAS, PHKB, PIF1, PIGO, PIR, PKP3, PLCE1, PLCXD1, PLEK2, PLIN2, PLK1, PMAIP1, POC1A, POLD1, POLD3, PRIM1, PSMD1, PSME3IP1, PTCD3, PTMA, RAB21, RAB9A, RACGAP1, RBM18, RCC2, RDX, REEP5, RFC4, RIPK4, RIT1, RNF103, RNF114, RNF128, RNF43, ROCK2, RPA1, RRAGC, RSPO3, RTN4IP1, SAPCD2, SARAF, SAT1, SAT2, SDSL, SELENOK, SELENOS, SERP1, SERTAD1, SLBP, SLC7A7, SLU7, SMAD3, SMC4, SNAPIN, SNRPD1, SPA17, SPC25, SRGAP2, SRPK1, SRSF10, SUZ12, SWAP70, SYNCRIP, TAMM41, TARDBP, TBC1D14, TBCD, TCEAL9, TCF3, TDP1, TESC, TKT, TNFRSF1A, TNS3, TOP2A, TOP2B, TPM1, TPR, TPX2, TRIM6, TSEN15, TSEN2, TUFT1, UBE2E3, UHRF1, USP39, USP7, VMP1, VOPP1, VPS37B, WWC1, YTHDF1, ZFP36L1, ZNF195, ZNF394, ZNF395, ZNF622

Column: cc-11-3472-s04.xls-CDDP_-_C2-CER_-_CdCl2_24h-Unnamed_2
Genes (120): ABCC3, ABTB3, ADCY3, ADGRL1, AGPAT3, AKR1C1, ANXA11, AOPEP, AP2A2, ASPH, ASPM, ATP1B1, ATP2A2, B4GALT4, BIRC5, BRCA1, C1QTNF6, CAMK2N1, CD24, CD99L2, CDK6, CDKN1A, CELSR1, CFHR1, CIT, CPLX2, CYB5A, CYP24A1, DCBLD2, DCTN6, DHRS3, DPY19L1, DPYSL5, DUT, E2F1, E2F2, EIF4A1, EML4, EPAS1, EPN2, FBLN1, GADD45A, GAL3ST1, GALNT14, GDF15, GINS2, GRB14, GSR, H2BC15, H4C13, H4C2, H4C3, H4C4, HGD, HNRNPA2B1, ID1, IER5L, IGFBP3, INHBB, ITGB1, KCTD1, KDELR2, KRT18, KRT8, LGR4, LRRC20, MALL, MCM3, MCM5, MCM6, MCM7, METRN, MLPH, MSH6, MSRA, NFIA, NFKBIE, NKD2, NMI, NNMT, NRIP1, NRP1, NUCKS1, NUPR1, PAICS, PBX1, PC, PCSK5, PELO, PGD, PHKB, PHLDB3, PLCE1, PLCXD1, PMAIP1, POLA1, PRC1, RAB21, RALA, RDX, RRAD, RSPO3, SAPCD2, SAT1, SCD, SELENOM, SERTAD1, SREBF1, TBCD, TCEAL8, TESC, TGFBI, TKT, TMEM141, TNFRSF10B, TNFRSF1A, TNS3, TPD52L1, UHRF1, ZNF195

Column: cc-11-3472-s05.xls-CDDP-Symbol
Genes (863): AASDHPPT, ABCB6, ABCC1, ABCC3, ABHD12, ABR, ABTB3, ACKR3, ACOT2, ACOT7, ACSS2, ACTB, ACTG1, ADA, ADAM9, ADCK2, ADCY3, ADGRG1, ADGRL1, ADK, ADRA2C, AEN, AGPAT3, AGPAT5, AHNAK, AHNAK2, AIG1, AJUBA, AK1, AK3, AK5, AKAP8, AKIP1, AKR1C1, ALDH1A1, ALDH1A3, ALDH1B1, ALG14, ALMS1, AMIGO2, AMZ2, ANGPTL4, ANKRA2, ANKRD11, ANKS1A, ANO6, ANTXR1, ANXA1, ANXA11, ANXA2, ANXA8, AOPEP, AP2A2, ARF1, ARFGAP1, ARHGAP26, ARMCX6, ARPP19, ARVCF, ASAP2, ASPH, ASPM, ASRGL1, ASTN2, ATMIN, ATP1B1, ATP23, ATP2A2, ATP6AP2, ATXN10, AUH, AUP1, AVEN, B2M, B4GALT4, B4GALT5, BABAM2, BAGE, BAK1, BANP, BAX, BBC3, BBS9, BCAN, BCAT1, BCL2A1, BIRC3, BIRC5, BLCAP, BLOC1S2, BMAL1, BORCS7, BRAT1, BRCA1, BRMS1L, BTBD6, BTG3, BYSL, C14orf119, C18orf21, C1GALT1C1, C1QTNF6, C1orf122, C1orf50, C9orf78, CABLES1, CABYR, CADM1, CAMK2N1, CAPN10, CAPN15, CARD9, CASK, CASP3, CASP9, CBR4, CCDC24, CCDC34, CCDC90B, CCL20, CCN1, CCNG1, CCNJ, CCNK, CD24, CD70, CD99L2, CDADC1, CDC42SE2, CDH1, CDK6, CDKN1A, CDR2L, CELSR1, CENPW, CEP43, CES2, CETN2, CFDP1, CFHR1, CGGBP1, CGRRF1, CHCHD3, CHCHD6, CHST11, CHST12, CHST7, CIAO2A, CIAO2B, CIPC, CIT, CKB, CKS2, CLCC1, CLEC16A, CLEC2D, CLIC4, CLMP, CLP1, COG1, COL18A1, COL4A2, COMMD1, COMMD10, COP1, COPRS, COPS9, COX11, COXFA4, CPLX2, CPT2, CR2, CRIP1, CRIP2, CRLF1, CSGALNACT1, CSNK1E, CTBP2, CTNNA1, CTR9, CTSV, CUEDC2, CUX1, CWC27, CXCL1, CXCL2, CXCL3, CXCL8, CXorf38, CYB5A, CYP24A1, DCBLD2, DCDC2, DCP1B, DDB2, DDIT4, DDR1, DDX20, DDX28, DECR2, DENND1A, DGAT1, DGCR6L, DHRS3, DHRS7, DHRSX, DHX15, DIAPH2, DLC1, DNAJB6, DNAJC1, DNAJC21, DNPH1, DNTTIP2, DPH6, DPY19L1, DPYSL2, DPYSL4, DPYSL5, DTX3, DUSP1, DUSP11, DUSP14, DYM, DYNLL1, DYNLL2, DYNLT1, DYRK3, E2F1, E2F2, E2F7, EFCAB11, EFNA1, EIF2B1, EIF3E, EIF4EBP1, EIF4EBP2, EIPR1, ELMOD3, ELOVL5, ELP4, EML4, ENC1, ENOX2, EPAS1, EPHB2, EPN2, EPS8L2, EREG, ERRFI1, EVL, EXO1, EXOSC4, EXT1, EZR, F2RL2, F8A1, FABP5, FAF1, FAM234A, FAM43B, FAM53C, FAN1, FAS, FAU, FBLN1, FBXL6, FBXO22, FDFT1, FDXR, FGFBP3, FGFR1, FHIP2B, FITM2, FKBP9, FLNB, FLYWCH1, FN3KRP, FNDC3B, FOCAD, FOXA3, FOXL2, FOXN3, FOXP1, FRMD8, FUT8, GABARAPL2, GABRB3, GADD45A, GADD45GIP1, GAL3ST1, GALK2, GALNT14, GAMT, GBA1, GBE1, GCHFR, GDF15, GEMIN4, GGH, GINS2, GLI1, GLIPR2, GNAZ, GNG4, GP1BB, GPATCH4, GPC6, GPN3, GPR107, GPR39, GPRC5C, GPX1, GRB10, GRB14, GRIN2C, GRK5, GSR, GSS, GTF2IRD1, GTF3C4, GULP1, H1-3, H2BC14, H2BC15, H2BC26, H4C13, H4C2, H4C3, H4C4, HACD2, HARS2, HAUS3, HAX1, HCCS, HDAC4, HES1, HES2, HES7, HEYL, HGD, HIC2, HIP1R, HIPK2, HLA-B, HLA-C, HLCS, HMOX1, HMOX2, HNRNPA2B1, HNRNPA3, HOXC13, HPCAL1, HPRT1, HPS6, HRAS, HSP90AA1, HSP90AB1, HSPA4L, HSPA5, HSPA8, HTRA3, HYPK, IBTK, ID1, ID2, ID3, IFI30, IGFBP3, IGFBP4, IKBIP, IL15, ILDR1, ILF3, ILRUN, IMMP2L, IMP3, IMPA2, INHBB, INPP1, INPP5A, INSL4, IQGAP2, IRF5, IRF7, IRS1, IRX3, ISCU, ISG15, ITGB1, ITPK1, ITPKA, ITPKC, KANK3, KAT2A, KCTD1, KIAA1586, KIF16B, KLC3, KLF10, KLF13, KLF6, KLHL29, KPNB1, KRT18, KRT7, KRTAP4-7, KYNU, LAGE3, LAMB1, LAMTOR2, LARS1, LBH, LGALS3, LGALSL, LGR4, LHFPL2, LONP1, LOXL2, LPCAT1, LRBA, LRFN4, LRP10, LRRC20, LRRC57, LRRFIP1, LSM11, LSM3, LYRM4, LZTS2, MAGEA6, MALL, MAN2A2, MAP1B, MAP4, MAP7, MAPK11, MARVELD1, MAT2B, MBNL2, MBOAT2, MC1R, MCM3, MCM5, MCM6, MCM7, ME1, MED13L, MED19, MESP1, MET, MGAT5B, MGLL, MGME1, MGST1, MIB2, MICU1, MID1, MKKS, MLPH, MNX1, MOSPD1, MPRIP, MPST, MR1, MRPL27, MRPL32, MRPL35, MRPL44, MRPS11, MSH6, MSI2, MSRA, MTNAP1, MYADM, MYH9, MYLK, MYO10, MYO1E, MYO9A, NADSYN1, NANOS1, NBEA, NCBP2, NDRG2, NDUFA5, NDUFAF1, NDUFAF2, NDUFS4, NEDD4, NEFL, NENF, NFIA, NFKBIE, NGEF, NINJ1, NKX2-5, NLRX1, NMB, NME7, NMI, NNMT, NOP58, NPM1, NQO2, NR0B1, NR1H2, NR2C2AP, NRCAM, NRIP1, NRP1, NSMCE2, NSUN5, NTPCR, NTRK3, NUCKS1, NUDT11, NUDT4, OGFRL1, OLA1, OPLAH, OSR2, P2RY2, P4HA3, PA2G4, PABPN1, PAFAH1B1, PAICS, PAK1IP1, PARD3, PARN, PAWR, PBX1, PC, PCBP4, PCCA, PCNA, PCSK5, PDLIM5, PDXK, PELI3, PELO, PEPD, PEX14, PFKFB3, PFKP, PGD, PHF19, PHKB, PHLDA2, PHLDA3, PHLDB3, PHPT1, PHYH, PIDD1, PIERCE2, PIGF, PIM2, PLCE1, PLCXD1, PLEKHA1, PLEKHF1, PLEKHO1, PLIN2, PLK2, PLK3, PLOD2, PLS3, PLXNB2, PMAIP1, PMEPA1, PML, POLA1, POLG, POLR1H, POLR2D, POLR2H, POLR3GL, POP1, POR, PPA2, PPARG, PPIF, PPM1D, PPP1CB, PPP1R14B, PPP1R9A, PPP1R9B, PPP2CB, PPP3CA, PRC1, PRDM11, PREX1, PRKAB1, PRKAB2, PRKCA, PROCR, PRR7, PSD3, PSMB10, PSMB8, PSME1, PSME2, PTK2, PTP4A1, PTP4A2, PTPMT1, PTPRK, PTPRM, R3HCC1, RAB10, RAB21, RAB24, RAB2A, RAB31, RABGAP1L, RAD51C, RAI1, RBM22, RBM39, RBMXL1, RDH10, RDX, REEP2, RELB, RFK, RHBDF1, RHCG, RHOD, RILP, RIN1, RIOK2, RMP64, RNF113A, ROBO1, RPL22L1, RPL7L1, RPP21, RPP25, RPS27L, RPS6KA3, RPTOR, RRAD, RSPO3, RSRC1, RTL5, RTN4, RWDD1, S100A13, S100P, SAC3D1, SAE1, SAMD11, SAP18, SAP30L, SAPCD2, SAT1, SCARB2, SCD, SCO2, SDHA, SEC22A, SEC61A1, SELENOM, SEMA3B, SEPTIN9, SERF1A, SERGEF, SERTAD1, SESN1, SF3B3, SH2D2A, SH3D19, SH3KBP1, SH3RF1, SHC1, SIDT2, SIL1, SIPA1L3, SLC10A4, SLC12A4, SLC22A23, SLC22A3, SLC25A13, SLC25A15, SLC2A1, SLC35F3, SLC38A1, SLC39A11, SLC4A11, SLC52A1, SLC7A11, SLC7A5, SLC9D1, SLCO1B3, SLIT3, SMAD2, SMIM3, SMO, SMYD3, SNAPC4, SND1, SNRNP25, SNRNP27, SNX5, SOD2, SPAAR, SPAG9, SPIDR, SPINT2, SPR, SRA1, SREBF1, SRGAP2, SRP14, STK17A, STK24, STK25, STK40, STOM, STX8, SULT2B1, SUMF1, SUPT7L, SYTL5, TACC2, TAF9, TANC2, TAP1, TBCD, TBL1Y, TBX2, TCEAL8, TCF12, TEAD1, TENM2, TEP1, TESK1, TFAM, TFPI, TGFBI, THADA, THAP4, THSD1, THUMPD2, TICAM1, TIGAR, TIMM8A, TIMP1, TKT, TLNRD1, TM7SF2, TM7SF3, TMA7, TMBIM1, TMEM33, TMEM51, TMEM64, TMEM68, TNFAIP1, TNFRSF10A, TNFRSF10B, TNFRSF14, TNFRSF1A, TNS3, TOR1A, TOR3A, TP53I3, TP53RK, TPCN1, TPD52L1, TPM1, TPM2, TPM4, TRA2B, TRAPPC2B, TRAPPC3, TRIAP1, TRIB3, TRIM16, TRIM32, TRIM35, TRIM8, TRIP6, TSLIG3C, TSPYL1, TTC7A, TTC7B, TTC9C, TUBB6, TULP4, TUSC2, TWF1, TXNDC9, TXNL4A, TXNL4B, TYSND1, TYW1, UBA5, UBC, UBE2A, UBE2D3, UBFD1, UBIAD1, UBOX5, UGDH, UGT1A6, UHRF1, UMPS, UNG, UQCC1, UROD, USP9X, UTP3, VAMP8, VAPB, VARS2, VAV2, VCL, VDR, VEGFC, VEZF1, VMO1, VMP1, VPS26C, WDR4, WDR70, WDR73, WHAMM, WNT7B, WWC1, XPC, XYLT2, YBX3, ZCCHC10, ZCCHC3, ZDHHC4, ZFP36, ZFP36L1, ZFYVE1, ZGPAT, ZMIZ1, ZNF195, ZNF224, ZNF254, ZNF283, ZNF30, ZNF337, ZNF446, ZNF480, ZNF584, ZNF593, ZNF609, ZNF672, ZNF680, ZNF7, ZNF71, ZNF79, ZNF85, ZNG1B, ZP3, ZPR1, ZRANB3
